Paper: PMC7584813
Source: Rummagene, which extracts columns of genes from supplementary tables. Genes are given as human symbols even where the study used another organism, and not in the table's order.

Column: BSR-2020-1725_supp.xls-S4_Table-The_list_of_the_immune_checkpoint_coding_genes_ICGs_set
Caption: Supplementary Table S1  Click here for additional data file
Genes (47): ADORA2A, BTLA, BTNL2, CD160, CD200, CD200R1, CD244, CD27, CD274, CD276, CD28, CD40, CD40LG, CD44, CD48, CD70, CD80, CD86, CTLA4, HAVCR2, HHLA2, ICOS, ICOSLG, IDO1, IDO2, KIR3DL1, LAG3, LAIR1, LGALS9, NRP1, PDCD1, PDCD1LG2, TIGIT, TMIGD2, TNFRSF14, TNFRSF18, TNFRSF25, TNFRSF4, TNFRSF8, TNFRSF9, TNFSF14, TNFSF15, TNFSF18, TNFSF4, TNFSF9, VSIR, VTCN1
